Paper: PMC8771561 (part 4 of 7)
Source: Rummagene, which extracts columns of genes from supplementary tables. Genes are given as human symbols even where the study used another organism, and not in the table's order.

Column: thnov12p1074s3.xlsx-Supplementary_Table_2_7-Supplementary_Table_2_7_All_marker_genes_of_cell_types_shown_in_Fig_6B
Caption: Supplementary table 2  Click here for additional data file
Genes (1896): SP4 CHST2 KHDRBS1 SELPLG MXD1 PIM3 MBP RPS9 NDUFB3 ATP2B4 LUC7L2 SMDT1 TXK EIF2AK2 RBPJ XRCC6 IFT25 FUBP1 DENND1B MGAT5 DIP2A MACROH2A1 HDDC2 NFATC1 CD83 NFATC2 HLA-DMA MYBL1 HLA-C DNMT1 ANP32E PSMB2 TIPARP KDM6B TNFRSF18 GADD45A STAT1 ARGLU1 CEP152 ACP1 IL6R FGFBP2 STK17B PSMD11 CTSH STARD4 PSMC3 CNTRL HSPA1B MAP4 ARF3 PTP4A1 ATF4 RPL4 INPP4B CDCA8 RPS21 HIF1A LEPROTL1 KLRD1 ITGB3BP TSPYL2 CTSS GPR171 COX5A LAPTM5 PSMB3 NDUFAB1 NEMP1 TPST2 LDHA WNK1 DYNLL1 MRPL34 MYOM2 KIF23 EEF1A1 STAM PFDN1 P2RY8 CCDC18 PAFAH2 APLP2 DEK KPNB1 RPA3 IVNS1ABP EIF3E CCNG2 MPHOSPH9 EBP TLN1 ERMP1 CKS1B THOC7 FTH1 TXNDC17 IRF2BP2 KPNA2 ACTN1 CENPE GNPTAB SHISA5 MEGF9 CSF1 RPL14 THEMIS2 KCTD20 CEMIP2 BCL2L1 CKAP2 ZEB2 ARHGAP18 PLSCR1 KIAA0319L RPL39 DEPDC1B CALM2 PLEKHF1 LIX1L NUB1 TPSB2 NOP56 SMC4 TRIB2 SLA2 SLC25A3 SMC2 FOXP3 PTK2B KIR3DL2 IFITM3 HMGXB4 SLC25A36 BRD2 CDCA5 COX15 CAST AOAH REEP3 MAN1A1 TMEM106C KLF12 AGGF1 MAP3K5 PRKACA PURB HMGB2 CD6 RPL13 DUSP5 MACF1 BTN3A2 GINS2 PRDX3 RBL1 IGFBP4 VCL SUB1 NCR1 STK26 KIF11 MASTL HEXIM1 CD8B DIAPH3 MYL12A NCR3 ZNF652 IFITM1 TOPBP1 RPL32 STIL MCTP2 CMC1 TTL SYNGAP1 M6PR MAT2B MAST4 ARPC3 RACGAP1 NRIP1 SYNE1 ADI1 PABPC1 DBF4 KLF3 CRIP2 MAP7D3 KLRG1 SYT11 RCAN3 DPYSL2 EWSR1 ARPC2 CD5 CTSW HOPX CD3E RBM38 TRAF1 KIFC1 SPTAN1 RHBDD2 GUSB AHDC1 LMO4 CPNE1 MS4A1 PKM FOSB SKA3 FOS ANXA2 MAPK1 TALDO1 GZMK PPP1R18 PTP4A2 PIM1 CCR7 NCAPD2 LSM3 CD47 MCM5 RFC5 NR4A3 COL1A1 ITPRIP CELF2 CCT6A SF3B4 YEATS4 STARD7 TESPA1 DZIP3 TSC22D2 RPS28 PDE4A LGALS1 CDC23 SHMT2 TIAM1 SLC44A1 KIF15 HTATSF1 ATP13A3 ETV6 SOCS3 BACH1 CTSB SUMO3 FURIN RAB8A AURKB SUCLG1 GSAP LRRCC1 CEP85L SYTL2 B4GALT1 HNRNPA2B1 LIG1 KLRF1 PSMC5 TAB2 ATP8B4 PECAM1 H2AX WDR1 ACTN4 MEX3C MSN AHR NDC1 SCLT1 CITED2 FOXP1 FAM53B PSMD4 CMIP FXYD5 TPX2 CYFIP2 RGS16 MAF UBE2D2 RGCC CD63 CCT2 DHX9 CTDSPL2 GOLM1 TNIP1 UBE2Q2 SLFN5 PSMC2 MTHFD1 GZMH MEF2A RBBP7 CTBP2 ZBTB7A GMPS TSEN15 RPS2 YWHAQ BAZ1B CCND2 PSMA4 LTA4H C1orf162 KLF13 TACC3 CD164 GOLGA8A LYST EIF5B SPON2 PLEK ZC3H12A ODF2 MRPL51 UHRF1 SLBP GLRX GPR155 CYB5B CDC7 PKIA DUSP10 ARHGAP30 TENT5C NDC80 MSH2 JAZF1 SRRT SLC29A1 CDC6 PRKCH CENPL EZH2 RRM1 BPGM NUP205 SERBP1 PPP2R5A PTPRA RPS3A SPRY1 GINS1 SRPK2 PRDM2 SDC4 UBE2N DIAPH1 MTMR6 CENPU CDR2 RO60 CDT1 EIF2S1 DCK IL2RB BCL2 E2F2 PGAM1 HLA-B IRF8 CLTA UGP2 JARID2 HDGF NR1D2 SNRK ADAM19 RPS3 CCL4L2 CTPS1 SLC71A2 NUDT21 CEP85 IL6ST STING1 MDH1 SERTAD1 CD28 GNG2 TOX UTP11 ZNF331 FOSL2 RRM2 ACTG1 HMGN1 CCDC69 RUNX3 LAMTOR2 PCNA ADD3 JAML SCCPDH MGAT4A SGO1 RASSF1 RAD51C SELENOT ETFA KIF4A ALOX5AP DBI ID2 HNRNPAB GBP2 PCYOX1 CENPX ITGAL GMNN TFDP2 RAC1 IPO5 IL10RA CTLA4 CCSER2 DNAJB6 ATP2A2 GALNT6 LDLRAP1 RHOH FCMR SEM1 RPL8 USP12 RPL29 CNOT6L NCAM1 S100A4 COXFA4 MRE11 CENPH RPS17 PSMA3 JUNB PDIA3 UNG ITCH GBP4 RPS14 PRSS23 MGAT1 NSMCE1 RAP2A KLRB1 CHEK1 NEU1 CFL1 MAPRE2 MOB3A NUP107 PRF1 CAPNS1 NDUFS6 MICAL2 ATP2B1 GALNT1 PSIP1 TMEM258 PLEC EOMES VDAC1 DUSP6 SERF2 UAP1 MBOAT7 TNFRSF1B LIMA1 LILRB1 ACTR3 INPP4A HMOX2 HSPA1A PRKAR1A CXCR4 KIR2DL4 RPS12 DUSP1 FGR ZC2HC1A MAL NSD2 LNPEP UBE2C POMP LDLRAD4 CENPK SOX4 ESYT2 FAR1 RACK1 CD226 CD40LG CD82 BLMH TCF7 ASF1B IL18RAP RHOG RPS27L JPT2 RORA CXCR3 SBK1 MEPCE ANP32B SLC2A3 E2F1 SLFN11 HLA-F MMS22L RPL35A PRPF19 BRK1 RNASEH2A AMD1 AQP3 TLE3 SPAG5 ITPKB SERINC3 EEF2 HIP1 TRA2B TRAF3 SNRPC FOXO1 HEG1 LGALS3 CLSPN ICMT HAUS6 RASGEF1B NOTCH1 KHSRP CDKN1B LDHB CCDC34 FIBP PTPN4 NIBAN1 KIR2DS4 ZCRB1 MTHFD2 BARD1 SLC25A5 PLCB1 SBNO2 IFITM2 QKI RPL18A MAFF ZFAND5 TNFAIP3 DNAJC9 TSPAN2 MPC2 RPL37 CD52 RAB8B CD3D SAE1 VDAC3 SH3BP2 CD247 CGAS ASPM NCOA7 S1PR1 AGTPBP1 SARAF FCGR3A ARPC5 ADD1 ORAI2 STARD3NL ARRDC2 ANLN NFYB FKBP5 GALNT2 MYH9 CSRNP1 CHAF1A CACYBP LTBP3 OSBPL5 SSRP1 GNAS GRAMD1A CEP78 TLE4 DLL1 TPP1 GSTO1 GEM PARP15 SDCBP MRPL13 HP1BP3 APOL6 NDUFA12 CCDC50 LAG3 LTB MKNK1 TROAP SYNCRIP ANXA4 RNF187 COTL1 ZBTB10 ATAD5 TANK ELOVL5 UBE2F SMC5 MIS18A VPS26B RPL5 CAT TMSB4X TTN RAD51AP1 TMEM71 ELOC HLA-DPB1 WEE1 LSM2 PSME3 FGL2 EXOSC9 DHFR SLCO4C1 OSTF1 CXXC5 TNF PPDPF DSTN RPL38 APOBEC3G BST2 MANF PIK3R1 GPX1 ZMIZ1 FBXO5 EIF1AY RHOA TMEM167A ANKRD12 PSAP GPR183 IL2RA YPEL5 DNMT3A RNF213 OASL CLNK PIM2 CRTAM RPL34 UTRN NUCB2 TP53INP1 GFOD1 ATP5F1C ATP5PB POGLUT3 ZNF91 LPGAT1 PTPN6 PPP1CC SRSF7 NUP58 B2M KLF10 POLE2 SYNE2 S100A10 SLA NOTCH2 CDKN3 SLAMF6 FAM43A WDR76 ARHGEF3 CD44 BHLHE40 SKA1 KMT2C SESN3 CCDC167 NAA50 CDC42SE1 APOBEC3C DHX15 ORC6 ATIC NKG7 PA2G4 ABHD2 CHST12 SLAMF1 LY75 CCP110 PTPN2 PGAM5 CHCHD2 PPIA S100A6 ODC1 ZC3H12D AURKA OGDH PTPN12 MAD2L2 CDCA3 REEP5 WDHD1 KPNA3 LATS2 MTF2 MRPL37 SGO2 PMAIP1 NUP85 EGR1 UBAC1 UQCRQ ITGB1BP1 RNF130 NRM FANCD2 ZFP36L2 TFRC SF3B2 CREM DSN1 VAV3 FHIP2A SIRPG HMGN3 IL12RB1 BCL6 RPS6KA1 ISG15 PLIN2 RHOB HNRNPA3 TGFB1 SIGMAR1 PIK3IP1 TSHZ2 MOB1A UCHL5 PGM2L1 ARHGAP5 CDK11B CD4 RPL11 RTN4 SLC9A9 BRIP1 CDC14A RETREG1 CBLB CDCA7 POLR3K COX8A PYHIN1 SPPL2A DCTN3 DTL CCT5 PPP3CA RPL10 MSI2 MAGOH NCOR2 CCL3L3 PTBP1 SURF4 CDC25A SSBP2 RAPGEF6 CMKLR1 SERPINB9 FANCG HLA-DPA1 GAS7 SNX6 ORMDL3 PPP1R15A NAMPT FLNA HK1 CDC25B SNX9 PTMA HLA-DMB TNFSF10 UTS2 CD7 PNN IQGAP2 NSA2 TIGIT PARP1 YPEL3 TSC22D3 THEMIS RPS29 GZMM ZYX TCF25 PPP2R5C ATP5PD ZNF281 RPL31 THADA BPNT2 UBA2 RNASEH2B PSME1 SUZ12 CCT8 PLAAT3 ELF4 HELZ HNRNPLL FCRL3 CDKN1A KNL1 PSMA5 PHLDA1 RPL37A NOL4L HCST RESF1 HSP90AA1 SORL1 TTK CD59 LAP3 SLC38A2 SAMHD1 UQCR10 NUSAP1 LPXN KIR2DL3 TRIM8 ADAM10 NNT CSE1L POLD3 SRSF2 HLA-DRA CD38 LGALS8 ADGRG1 PFDN2 ITGA6 ABCB1 GNAI2 CEP55 RPSA IFI6 ITGB2 NDUFB1 CLSTN3 S100A11 NFIL3 HLF INPP5D SLC16A3 TRABD2A NR4A2 TPM3 RPLP0 RDX RASSF4 PTPRE STX11 HIPK2 SLC43A3 BIN2 SMCO4 MIDN CMTM8 PBXIP1 MYADM TBC1D31 DENND6A TMIGD2 ENO1 BTG2 SLC7A5 UBE2S SELL PCLAF JMJD6 RIPOR2 FKBP1A CD69 CTR9 IFNGR1 NUCKS1 YBX1 UQCRHL TAF15 SEC61G C1D TBC1D10B MFHAS1 ATAD2 IFI44 IER2 SLC44A2 CCR5 SLC7A1 UBB GYG1 CD74 PARP9 MTSS1 GADD45B SEL1L3 SMS SPECC1 PFN1 EIF3H CDKN2C CCL4 MRPL18 COX17 PRKACB DDX6 UGCG BUB3 CLEC2B ATP5MC3 STOM CEBPD NCAPG HLA-DQA1 IFI16 SPOCK2 PSMA7 JAK3 GTF3C6 CD81 PRKX IMPDH1 MAPK9 RPLP1 PLXNC1 PRR5L FAM76B FCER1G RAP1A RPS27A RAC2 TPT1 JUN NFKBIA SRP72 METTL8 PAK2 CHMP5 MLLT6 DNAJB9 PIP4K2A ST8SIA1 PLEKHG3 PAG1 MAGEH1 LCP1 SUMO1 MRPS14 CORO2A CCDC66 MICB PDCD1 CHD3 NAP1L1 PTPN22 FMNL3 EFHD2 TSPO SNRPD1 AREG HDAC1 PDGFD ACTB TMEM181 RPS13 MTPN TRAF5 ENPP4 PGK1 CBFB NHERF1 RAN ZNF683 SC5D TMBIM1 LEF1 EPSTI1 RGS2 IL32 RPS15 KIF18A ANP32A ITGAM IKZF3 ENC1 NDFIP1 CCNB1 MYO7A CLU SRSF4 RAD51 TRIB1 CENPA GNAQ PMVK CRTC3 FAM177A1 ALYREF SRSF10 IRF1 FAM8A1 GGCT RAB37 STIP1 CYLD GOLIM4 PLAC8 IL7R MINDY2 CDK1 CYRIB FCRL6 SUSD6 CASP2 MYO5A DKC1 LFNG RPL3 RASA3 EIF3I ACOT7 SMAD7 GIMAP6 AGO2 PPP1CB NFKB1 MT2A PRMT2 ZWINT LSM8 HOXB2 MND1 SRGAP3 IL1R1 DTX3L TCF19 NEIL3 H2AZ1 ZBTB44 SETD3 RMI1 RGS1 RNF19B FAM111B PAICS BANF1 NASP SMURF2 ARAP2 YWHAH DTYMK CIP2A RAB27A OAS3 MKI67 HIVEP2 RRBP1 RPS6 SAMD9L TAP2 RTN3 HNRNPD C9orf40 ST3GAL1 PRR11 HSPE1 UQCRFS1 RSL1D1 EIF4G3 SASS6 BLM DSCC1 EEF1B2 CD160 SH2D1B RBBP8 DUT ST6GAL1 CBX5 SUMO2 HPRT1 VBP1 IFNG SRP14 EED BABAM2 LYAR SFMBT2 CLIC1 ERAP2 CASK NCOA4 TFAM GCH1 ITM2A OXNAD1 ELK3 CCDC88A COX6B1 CRIM1 CORO1A KRT81 DGKD SYTL3 ZNF609 TAGLN2 YBX3 CS RPS6KA3 GGH RAD23B UBE2J1 DLGAP5 YIPF5 PTPN18 CDCA2 PASK CD96 TSN ZFP36L1 BAZ2B POFUT4 FEN1 NET1 IRAG2 GZMB LPP SAMSN1 HNRNPR PSMB9 STK38 TOP2A PARK7 VPS26A NDUFB2 SLC2A1 ABLIM1 NAB1 NUP50 PTGDR CCNB2 TCIRG1 RPS15A SLC15A4 MLXIP FBRS RPS25 STK39 TNFAIP8 CLDND1 CBX3 IRAK1 SSBP3 TBC1D4 PDE4D TENT5A MED13L SPDL1 PATL2 DNAJA1 SH3BGRL3 PRIM2 CTSC CCNA2 NINJ1 BZW2 SACM1L TUBA4A NFKBID ADGRG5 SPRY2 ITGB1 PDCD5 SS18L2 GIMAP4 CPSF2 STK17A MAP1LC3B COX7A2 STK10 CX3CR1 CALM3 ARL5B PLAAT4 ARL4A TGFBR3 LAT2 TPRKB PLEKHA1 IRS2 SLF1 DDB1 SOD1 GLIPR2 NONO UCP2 SNRPB2 NABP2 DUSP4 RPL19 ATP5MF SNRPB PRC1 RBM3 PICALM LMNA DCAF11 POU2F2 RPS20 CD8A ANXA1 KIF22 TNFSF14 METRNL BIRC5 FAM217B H2AZ2 ITGA1 SMC3 TMX1 PHF19 TMPO ARPP19 CD3G ARL6IP6 PPA1 PER1 GOLGA8B FAS CTDSP1 COX6A1 SH2D2A MICAL1 NLRC5 USP11 SEC11C PEBP1 TYROBP CDC20 ZNF267 HLTF HMMR ARID5B RASGRP1 RPL10A RXRA RERE PLEKHA2 RAB11FIP1 XCL2 SASH3 EMB GTF3C1 UBE2L6 ARL4C DDX3X ADAM8 PFKFB3 CCAR1 SKAP2 SCP2 ARHGEF12 RPS5 EGR2 SLC1A4 FH ABRACL TENT4B C19orf12 ACTR2 NPM1 UQCRH ITGA5 RPL35 HNRNPUL2 ADGRE5 BUB1 MAD2L1 G3BP2 CAMK4 SLAMF7 PLK4 HAPSTR1 MCM3 IL2RG CD244 ATP5MC1 ANKRD36C GLCCI1 CERK CDCA4 ARHGAP26 SIAH2 ARHGAP11B CAPZA1 NR4A1 IFFO2 SSBP1 IGF2R TAOK3 CD55 SAMD9 NAP1L4 NOP53 ITGA4 EIF2S2 HACD3 LBR NR3C1 HSP90B1 FYB1 RNASET2 SAMD3 CTSD NDFIP2 ARHGAP11A RPL39L FNDC3B SET FASLG ETV3 HNRNPK MYO1F ARPC4 CENPQ KIF18B GATA3 LYN NDUFB9 GEN1 TOB1 ELAVL1 RPS18 VMP1 CSGALNACT1 TAGAP LRRFIP1 GSTP1 IL18R1 RPS23 TPM4 ZWILCH MCMBP RPL7L1 APMAP SGK1 GAPDH PSMD1 CENPM DHCR24 GNLY ICOS DPP4 NUCLEOLIN VOPP1 TLK1 COL1A2 LPCAT1 PRDX4 ILF2 AKNA SEC11A RCC1 UHMK1 TMEM14A RAP1B C1orf21 RPL9 SLC16A1 CMTM6 C11orf21 TXNIP MCM6 DUSP16 PRDM1 RNF115 GATAD1 SYNGR2 CPT1A MCUB CKS2 RPL22 RIN3 MYL12B RFWD3 BIRC3 RHNO1 ATL3 RNF19A IFI44L CDK2 GSE1 SDF4 EML4 EZR PDS5B IKZF4 HIVEP1 TERF1 CCND3 CFLAR SOS2 HJURP HMGB3 SAMD1 LAIR2 SKIL ARPC5L NELFE RBX1 RANBP1 RPL36 GTSE1 GPR68 LAMP1 PRMT9 ECT2 CPSF6 DGKA ABI3 XBP1 PDCD4 CSRP1 TIMELESS TNFRSF9 EIF3J TUG1 GZMA RPS4X PTPN13 KDSR UQCRC2 MAPRE1 CDKN2D DHRS7 SYK TGFBR1 RBM17 CXCL8 COL3A1 GPR65 BRI3BP HMGN2 DDX11 SUPT16H HNRNPUL1 POLR2G UBE2T CARD16 JAK1 PLPBP REL CCR4 ICA1 PSMD14 CFAP20 ATP5PF SIT1 CD2AP AGFG2 SLC1A5 DMTN RAP1GDS1 LMNB1 CD99 XCL1 KRT86 DNAJC1 SMC6 MSL3 B3GNT7 PSMB8 ERGIC1 ARID5A VPS29 HIRIP3 SNRPF TLE5 FOXO3 ERH CAMK2N1 CAB39 CHD9 HNRNPU KLF6 PIK3R5 TSPAN14 NIN ATP1B3 GABARAPL1 SKI NOP10 IKZF2 SPATS2L ITGAE GBP1 CD300A CCL20 F5 YWHAE SRGN ZNF600 NFE2L2 IRF4 TCP1 BATF ADH5 ZNF714 TRIM56 MELK PHTF2 HLA-E CDK6 KCTD10 SPN ANXA6 ANTXR2 RAD21 VCP HSPD1 PTPRJ SHCBP1 NCAPD3 BICDL1 HLA-A SMAP2 KIR2DL1 HSH2D AKAP5 OXCT1 FAM111A SPINK2 CCL5 KAT2B ACAA2 GLRX3 SERPINB1 CTNNB1 FIGNL1 ZNF207 DOCK8 MYL6 BRCC3 ESCO2 RFC3 PELI1 ENTPD1 HDAC2 PTGER4 CYSLTR1 CD2 CARHSP1 NCAPG2 JPT1 RPL12 JMY SUV39H1 PDE3B MCM2 SYTL1 C12orf75 VASP ZMYND11 IER5 S1PR5 UBE2A RANBP9 NUF2 PPP4C ANAPC11 RPL18 SLC20A1 SAT1 PTGES3 RFLNB ATM KIT TMED2 MALT1 SATB1 COX6C CTNNAL1 RRAS2 WWP1 DMWD UBR7 TOX2 MCM7 RPS6KA5 PIK3AP1 CXCR2 ADIPOR2 KIF20B GK5 SRSF1 ROMO1 KIF21A RPL23 CENPF ZNF367 JUND CCDC71L NUP88 RPA1 KNTC1 NFKBIZ PPP1CA DDX17 XPO1 FAM89B TNFSF9 NME1 GSN DECR1 E2F3 HSPH1 RASGRP2 HNRNPM PHACTR2 UBE2K B4GALT5 RAP1GAP2 TMEM164 NABP1 MIS18BP1 LAIR1 BTN3A1 HAUS1 TTC38 TSPOAP1 ADRB2 ANXA5 REPIN1 POLA1 SLFN13 RPS8 RAP2B BRCA1 PARP8 ABL1 RASSF2 PBK PERP RPL27 GLO1 TUBB TTF2 SPC25 IDH2 SKA2 SRP9 NUTF2 DNAJB1 SPC24 SIRT1 GIMAP7 CD84 NCAPH EIF2AK1 CAPZB GPCPD1 RPLP2 CASP8AP2 VIM BACH2 TRAT1 ERN1 EIF4EBP2 GGA2 FRG1 NDUFA1 SLFN12L GNG5 TMEM123 ARHGAP25 PDCD10 TES DR1 USP1 PSME2 CAPN2 SNRPE HDAC7 MZT1 CASP10 PLCG2 MCM8 TRPS1 STRBP CKAP2L ITM2C HELLS BCL3 CTBP1 GDI2 HLA-DQB1 PRKCB LSM5 PRDX5 TYMS PTMS NUP62 ARL3 TIFA NFKB2 EMP3 AHNAK TIMM10 ARL6IP5 KLRC1 SEPHS2 F2R BRCA2 CHD1L TK1 MCM10 PPP1R15B SEC14L1 OGFRL1 RASSF5 ELL2 GAB3 MCM4 MAP3K8 CMTM7 TBX21 MARCKSL1 KIF14 FRMD4B IQGAP1 CAPRIN1 RSRC1 RAB29 DNAJB11 PSMD2 PTTG1 CD53 VRK1 IL4R VDR HLA-DRB1 SPSB1 HMGB1 RNPS1 CST7 RPL13A ENY2 ARRB2 NACA SPTSSB CMAS LITAF SMC1A TRAPPC1 AK2 ADAM12 ZNF706 XRCC5 LGALS9 USP28 RFC1 HAT1 PIGX ARL6IP1 FBXO45 ARHGAP9 RBMS1 SLC75A1 GPRIN3 RFC4 SERINC5 CXCL13 PSMB6 ASAH1 RPS16 KDM5B RAB3GAP1 DCAF7 CEP57L1 LIMS1 KCTD7 PBX3 RMI2 BEX4 TNFRSF4 RPL30 GPATCH8 VAMP8 CASP3 IMMT VKORC1L1 TXN HNRNPF GALM SH2D1A PTGER2 SNRPG DNPH1 TPI1 TFDP1 PREX1 KLF2 MCL1 GPI TNFSF8 ATP5F1A PFDN5 KIF2C DUSP2 NOP58 TBCB SNX10 P2RY10 H4C3 CERKL GLUL PPM1L PPP1R16B RPA2 CPAP PSMG2 POLQ SLIRP NMI CDK2AP2 TSPAN5 FANCI CYTH1 ITPA SYNE3 GLRX5 IL26 FOXN3 ZNRF1 SH3BP1 NUDT1 HAVCR2 IGFBP7 CXCR6 PRNP PLP2 STMN1 CBX1 ITGAX CENPW CALM1 AUTS2 CASP1 ZFP36 CAPG CKAP5 GBP5 SLC38A1 SNX5 RUNX2

Column: thnov12p1074s3.xlsx-Supplementary_Table_2_8-Supplementary_Table_2_8_All_marker_genes_of_cell_types_shown_in_Fig_6C
Caption: Supplementary table 2  Click here for additional data file
Genes (782): TNIP1 ARRDC2 CCDC66 FCRL3 ID2 SAT1 IL6ST CD83 CD3G MARCHF9 RPL13 MAP3K5 PNPLA8 ATP13A3 CD74 KIF5B ORAI1 RASSF3 ZYX CTR9 NKG7 JUNB RFTN1 ARPP19 NAMPT SYTL2 PTP4A1 SETD7 BMAL1 EMB CCND2 KLF2 ATP2B4 TMED8 CITED2 IPCEF1 RPL30 CXCL8 IRS2 BTG2 STAM PDCD1 SMARCA2 ELOVL5 UCP2 SUPT4H1 HSPA1B CD55 RASGRP2 ORMDL3 FAM184A SMCO4 FYB1 KIAA0319L AHR APOBEC3C SBNO2 RASSF5 PLEKHA2 SESN3 NIBAN1 LY75 TLE3 ADAM23 KAT2B RETREG3 ITM2A TCF7 BLTP3B ANKRD10 CDC14A ODC1 PREX1 MAFF ZAP70 TSC22D3 FRMD4B RANBP2 POU2F2 DUSP6 THEMIS TRAT1 DNAJC8 DUSP10 ACTR2 CCNL1 ITGAL PAK2 CDC25B NINJ1 GIMAP4 HDAC7 ARL4C DUSP4 CALM3 MYL6 PITPNC1 SPART FAM110A PMVK ZBTB10 FURIN ZBTB18 TNFSF8 GPCPD1 NR3C1 KLF12 RTKN2 DNPH1 BCAT1 HSPH1 AREG GLRX SOCS3 FBLN7 TNFRSF1B NFKBIA PPP1R15B RGS2 STK38 RPL13A PDE4D MAN2A1 TMEM167A IQGAP1 IRF2BP2 TP53INP1 LCP1 CHMP1A LIMS1 MEPCE RHOH USP15 RAB11FIP1 PTGER4 MYO5A PLPP5 CTSC GIMAP7 SLFN11 RPS27L RHBDD2 IL32 RNF139 LYPD3 SIRT1 SLF1 ASAP1 MYO1F SOD2 FOSL2 OPTN BTG1 RAC1 CTSD RNF19A TGFBR3 PTPN1 MTMR6 F5 JARID2 MARCKSL1 IKZF1 CD40LG RBPJ SFPQ IL7R PLIN2 LPXN RAB27A ELF1 BCL2L1 MSL3 RNF138 CSF1 SAMHD1 PTMS KLF10 RASGEF1B CD4 SEPTIN11 ARL3 TNFSF12 CTSW AUTS2 LAG3 TIGIT STX11 TSHZ2 ATF4 ZC2HC1A HTATIP2 SNX6 LAPTM5 GPR65 PITPNM1 NASP ZNF331 ENO1 REEP3 PIK3R1 HOXB2 ZNF267 ZFP36 RPS6KA3 HSP90AA1 PTPRC IGFBP4 TTN YPEL3 CD28 AGFG2 CCNH CLSTN3 NCBP2 SKIL ATP2A2 SSH1 GBP5 CD82 KIF21A NIPBL NR1D2 PPM1G ATM RIPOR2 VIM PDCL3 CD226 METRNL SLA PMAIP1 SPOCK2 PPP4R3A G3BP2 PIK3IP1 ZMAT3 SASH3 PTTG1 UGCG LRRC8B ARID5A MICAL1 TRIB2 FAM53B STOM CD84 SYNGAP1 NOTCH2 TOX2 BHLHE40 SLC7A5 IFI6 BIRC3 PIM3 KLF3 IFITM2 IL2RA PFN1 DGKH AKAP13 PTPN13 TSG101 GPR183 TGOLN2 TBCB MBP TRIM8 HSPA8 TSPAN5 SH3BGRL3 ARHGAP26 APOBEC3G NAP1L1 CMTM7 SARAF ELK3 FAM177A1 ZBTB38 CST7 TUBA1A TUBA4A F2R ITM2C JMY SYNGR2 IKZF4 MAN1A1 IL6R TRIM14 COL5A3 TIAM1 TSEN54 MGAT4A ADA2 DUSP5 SH2D2A ZEB2 GIMAP1 WDR1 GPR171 PDE4B UQCRC2 S100A4 TNFSF13B MSN IL17F ALG13 MACROH2A1 RPS6 LPAR6 FTH1 CXCL13 SRSF5 RFLNB HADHB SDCBP SAMSN1 PPP2R5C SUSD6 NFATC1 ANKRD12 ETV3 RNF213 RGS1 RPS27A IL2RG UBE2R2 PFKFB3 FBXO34 CCDC71L RSRC2 SLAIN2 ARPC2 BCL3 JUN TENT5C CD7 DYNLT3 DDX3Y ZFP36L2 NCKAP1L NUCB2 FOSB RARA GOLGA7 PTPN22 IVNS1ABP FOS IER2 GBP2 TSPAN18 CEMIP2 NSMCE3 CSK RPL4 TLK1 ARGLU1 HECA EEF1B2 PPP1R15A HCST TNIK CXCR4 ZNRF1 TMSB10 ACTN1 MAF GALNT1 CDKN1A REEP5 PTPN2 SCML4 TSC22D2 RAP1A CCNG2 SPATS2L TRIB1 SRGN TAGLN2 VMP1 COL5A1 HSPA1A IER5 PPP1CC TMEM70 TPM4 FCMR EIF4A2 SERPINB9 GLCCI1 AP3M2 SNX5 PSMB6 ZFAND5 RPS13 RPS18 TFRC REV3L CSRNP1 SPSB1 LAIR2 CDK6 TNFAIP3 FKBP1A RPS20 TXNIP SORL1 SPTAN1 SEC14L1 CD99 EGR1 EZR CPM GPR18 IKZF2 MCL1 JUND HIPK1 HLA-DPA1 HERPUD1 S100A10 CREM NAB1 RNF19B ITGA4 CAPG RBMS1 BCL6 CCL4 PCED1B CD63 P2RY8 RAPGEF1 CDC42EP3 DNAJB1 LDHB RUNX3 BCL2L11 UBE2S SH2D1A RORA RNASET2 NR4A2 PIM2 BTN3A2 PHF12 ATP1B3 CXCR3 BLM AHNAK NFE2L2 RPL38 HLF TBC1D4 HLA-DRA SSH2 FAM43A CMTM8 S100A11 ZNF281 IRAG2 HIF1A LIMA1 IFNGR1 SELL HLA-F ST8SIA1 PGM2L1 RPS23 ARRB2 DUSP2 CCL5 GZMA CAMK4 PARP8 CD2 SEM1 ITGB2 MICAL2 MSI2 CTSB RNF125 GOLGA8B FOXN3 SEC11A RGCC THEMIS2 TOX PTPN11 S1PR1 TPP1 MX1 KLRB1 RPL27A AMD1 SELENOK SMAP2 JAK1 ZC3H7A PERP SYT11 THADA HIVEP2 TMEM87B KIF20B TSPYL2 PLEC SKI ACTG1 HMCES MYADM ETV6 MYCBP2 RHOA CYCS HSP90AB1 TAB2 GADD45B TBX21 LIN7C NDRG1 AHI1 DGKA POU2AF1 COL6A3 TXNDC11 NCOR2 AFF4 NOP10 SOCS1 YPEL2 LGALS1 ADD3 YPEL5 TNFRSF18 RPS14 SIAH2 ANXA2 HLA-DRB1 GNAI2 COTL1 SESN1 NAP1L4 IRF4 LMNA GADD45A SYTL3 LEF1 E2F3 PIP4K2A KDM7A SERINC3 MYC CTSH SMAD7 CARD16 SMURF2 KDSR ENTPD1 CHD1 CD6 LITAF TRABD2A MYBL1 CLU ARHGEF12 ADAM8 ST8SIA4 TNFRSF4 ITGB1 SLC38A2 PER1 PHF21A CD59 PPP1R10 ITPKB NXF1 COL1A1 IFI44 WNK1 H2AZ1 RNPC3 HLA-DPB1 BRD2 SLC16A7 PABPC1 CCR5 TRAF1 IL21R NR4A3 PRDM1 CCR7 CHST11 NUP50 RPS7 CRTC3 PSAP DYNLT1 ICOS ACTN4 RASSF2 ZDBF2 HS3ST3B1 CTLA4 MARCHF6 PPP3CA FAS ANXA1 PDE3B PASK SLC9A9 TES CD247 EFHD2 PARP14 LYST LYAR PKM SLC16A1 RAPGEF6 STK39 SELENOT RPL18A CLIC1 ARL6IP5 RASA3 ZNF652 SIRPG CHMP1B PARK7 OGDH BATF NFKBIZ GOLGA8A USP10 CMTM6 PRMT9 HLA-C ITGA6 STK17B AP1AR SNX9 ADAM12 MT2A GIMAP6 DUSP1 SLC2A3 ZC3H12D CERK ICA1 RPL10A KDM6B ANP32E MBD4 IL17A CD3D ACP5 SEPTIN6 VPS13C TRIP12 IL2RB RPS15A TIPARP RPS12 JAML LGALS3 GLIPR1 HSPE1 METTL8 TMEM123 CIB1 VDR LTB DDX17 ALOX5AP FKBP5 USP36 ZBTB21 SC5D RETREG1 XRN2 MAL PRF1 SMC3 HLA-A IKZF3 GEM CRIP2 LUC7L3 DUSP16 BICDL1 CCR4 FANK1 ATXN7 CCDC50 ADAM19 GPRIN3 IL1R2 MAP3K1 PBXIP1 PHTF2 DDX27 SPN SREBF2 ARID5B MAP4 GBP4 MAST4 CCL20 CNIH1 MAGEH1 TOB1 RPLP2 HPGD NDFIP2 ARL5B GLIPR2 LDHA FOXO1 TNFRSF9 GPX1 LRBA PLAC8 CD44 IL1R1 JAK3 TNF CD8A PLP2 VAV3 PHF1 SGMS1 COL1A2 DNAJB9 ARID4B SURF4 DNAJA1 SPRY1 ITGA1 CD96 TGIF1 FDFT1 SPTBN1 H2AX STARD7 CACYBP CLIP1 BTLA ARL4A RHOG IL26 CNOT6L KLF6 DPP4 PHACTR2 SELPLG PELI1 MPZL3 UBA1 FYN CXCR6 TRPS1 MYO7A S100A6 FMN1 PHLDA1 JMJD6 ACTB IL12RB1 CD69 ERN1 DIAPH1 FDCSP NCOA3 FOXP3 SPTY2D1 PTPRJ UGP2 CD200 OAT BACH1

Column: thnov12p1074s3.xlsx-Supplementary_Table_2_9-Supplementary_Table_2_9_All_marker_genes_of_cell_types_shown_in_Fig_6D
Caption: Supplementary table 2  Click here for additional data file
Genes (863): ADAM10 SELL SFPQ EIF5 CCL5 SYNE1 TLE3 KPNA2 SRSF6 DUSP16 LDHB RFLNB ZFP36 BIN2 LEPROTL1 IL6R LRRN3 ARL5B JAZF1 KLRF1 MARCKSL1 XCL2 GGA2 PABPC1 HINT1 IDS PRMT2 GPR155 AHNAK RPL23 TFRC PAG1 APMAP TIGIT BTG2 SNRK DNAJA1 B4GALT5 SELENOK TAGAP CDC42SE2 ZNF609 EZR POLR2A BTG1 TUBB2A YPEL5 AIF1 RPL22 CD101 MCUB AGTPBP1 NCOR2 ACTB LMNA FKBP5 ISG20L2 KLRB1 NIBAN1 LYST SP4 SAMHD1 FOSB HLA-DRB1 BCL2L11 SLC15A4 LGALS3 LILRB1 ITGAM IFRD1 PRDM1 USP28 TMEM123 TGFBR3 RPS3 TESPA1 GOLGA8A DNAJB9 TNFRSF9 PDE4D ANXA6 ABLIM1 RNF19A HSP90AA1 RPS4X B2M CAST TES CYLD EEF1B2 FDFT1 GADD45A CRTAM PASK PARP8 BPNT2 GZMA AREG PTPN12 FOSL2 DCXR DUSP4 JMY ATM RPS18 TSC22D3 SMAD7 FCGR3A PPP1R15B CERKL EEF1A1 HSPA8 FCRL6 GAB3 DPP4 EIF3E CD2 ATP1B3 SERTAD1 ARID5B EIF3H P2RY8 RAB29 DIPK2A BACH2 PTP4A2 KLF2 LAPTM5 SERINC5 SERTAD2 IRF4 ERO1A TPST2 RPS27A NPAT EIF4G2 CAPN2 CD69 COMMD6 NSMCE3 DNMT3A CCR7 CEMIP2 RPS28 GSAP CKAP2 RPS6 ST6GAL1 CARD16 SYAP1 PTGER4 PFN1 ZFAND5 ANXA5 ITGB1 SGTB KAT2B SRPK2 APOL3 LITAF RPL8 PBXIP1 YWHAQ AKNA PPA1 ZEB2 RASGRP2 AHR CALM2 ITGA1 NACA2 RPS12 DUSP10 JOSD1 MCL1 DDX3X TNIP3 PRF1 MSL3 BCL6 ADAM8 HLA-DPA1 NAP1L1 GZMK TMEM200A PPP1CB SYTL2 SBK1 AUTS2 NFKBIA NOP53 RNF125 RNF138 H2AZ1 OXNAD1 RTN4 MYLIP DNAJB1 RPS25 VPS37B SSBP3 CYTH1 COX7C PIK3IP1 PRNP RPL10 SPN SLFN5 DDX3Y MICAL2 CD247 MEPCE SOCS1 YBX3 CD4 EIF4G3 TFDP2 RPL31 TTN ATF4 IPCEF1 RNF139 IRS2 PHLDA1 LRRFIP1 ANKRD36C AOAH HLA-DRA IL18R1 MAL RPL14 BCLAF1 MINDY2 SLC4A10 FAM177A1 MGAT4A B4GALT1 PIK3R5 PRSS23 ACTN4 NDFIP1 RCAN3 BTN3A1 ERN1 NKG7 ALG13 RPL4 SRSF7 TOX RPLP2 GZMH GCC2 H3-3B FASLG TBX21 LYN SRRT SLC4A7 CAPG HLA-DPB1 IFNGR1 CD74 EEF2 SLA ANXA2 CD44 PLEKHG3 MKNK2 CPT1A ADGRG1 CCL4 SLAMF7 NUFIP2 RARA PDCD1 LGALS1 ZBTB21 HSPD1 SMAP2 RPS14 FCRL3 NFE2L2 RPS21 FYB1 RHOB SATB1 AGFG2 CCL3L3 UHMK1 EOMES RPLP0 CD8B ARPC5 CD82 CD40LG RAP1B TSPYL2 TNFSF14 ZNF331 SLC1A5 PER1 STAT4 TPM3 BRD2 CNOT6L CXCR6 FCMR TRAT1 SARAF ANXA1 MTPN PLP2 RPS13 FTH1 CD7 RPL11 MED13 PTMA HIVEP2 FYN VIM CTSW LPCAT1 CD226 SIRPG DSTN PIM2 SLC38A1 MS4A1 DCTN6 CTSD EIF1 RASGRP1 TOB1 ITGB1BP1 MIDN SOCS3 RPS20 GNPTAB APOL6 FNDC3B ST13 EIF4A3 SH2D2A NAMPT NAA16 STK17A CEBPD IL2RB CX3CR1 TGIF1 LDLRAP1 ELK3 ZC3H12A NAA50 RAB3GAP1 DMTN KLHL15 ZFP36L2 UCP2 RPSA LYPD3 SRSF2 RNF19B RNASET2 ANKRD28 RETREG1 EGR1 REL ATP2B4 RYBP CCNL1 IL6ST EFHD2 RIPOR2 HOPX FLNA DUSP1 PAF1 RUNX2 TNFSF10 ITM2C RPL5 NUDT4 CD55 JUND TOB2 IFI6 ENC1 NHERF1 GNG2 PNPLA8 SELPLG NASP RUNX3 RPL12 ARHGAP9 PATL2 FURIN SYNGAP1 NPM1 SC5D TSPAN14 NCR3 MYO1F KIR2DS4 CAMK4 TRIB2 IFITM3 CALCOCO2 NXF1 IL18RAP SH3BGRL3 ITPRIP RBPJ ARHGAP5 NELL2 ARRDC2 CD28 ENPP4 PSIP1 HSPA1A SH2D1A RESF1 RGS10 UBE2S SCP2 HSPH1 S1PR1 ADGRG5 FUS AKAP5 TPT1 ZC3HAV1 G3BP2 SIRT1 PMEPA1 E2F3 LEF1 MORF4L2 EML4 AQP3 CD63 FHIP2A LDLRAD4 RASSF1 KIF5C CCL4L2 PDCD4 ANP32B S100A10 S1PR5 ZNF101 ETF1 ACTN1 HECA PCED1B KLF6 PTCH1 HNRNPH1 NAB1 RPL37 MSN CAPNS1 RPL3 PNRC1 FKBP1A TRABD2A COL1A2 BCL2 ARL6IP1 JUNB ETV3 DPH5 ADD3 SESN3 GK5 RPL29 IGF2R MGAT5 ETS1 SLF1 TIPARP C1orf162 ARPC2 ACTR2 ITGA6 ODC1 RXRA RPL13A NCOA7 CCNH CCND3 NFKB1 PHACTR2 NR4A3 KLRD1 ST8SIA1 RPS6KA3 KLRC1 DNM2 ARRB2 CSRNP1 SMDT1 TSPYL4 FRMD4B SND1 PLAC8 DOCK10 CLEC2B LINS1 CD8A TRIM39 BIRC3 CSF1 WNK1 ZBTB44 TXK APLP2 GIMAP7 WIPF1 MFHAS1 ITGAE TNFAIP3 RPL37A FBL SDCBP CERK PRR5L TMBIM1 RACK1 HLA-DQB1 ELF1 SYNE2 HERPUD1 STK17B KLF3 CHD1 ADRB2 IER2 RPS9 TENT4B RPL34 IVNS1ABP RPS5 PPP1R10 MBP RPL18A CD96 RPS16 GPCPD1 TSPAN2 FGR STX16 KDSR EIF2S3 HLA-DMB TUBA1A RGCC GBP5 ZNF683 TLE5 CHMP7 PDE3B CRTC3 RBBP7 RPS2 IER5 SAMD3 RAP1GAP2 ITGB2 MAF USP36 SAMSN1 JAML CCDC66 ARL4A RAP2B IFI44 FOS LDHA TPSB2 SLAMF1 SLA2 PIM3 PTPN4 RAP2A NACA AMD1 CLK1 RPL27 TSC22D2 RPL35A YWHAH NUCB2 TPM4 CHMP1B TXNIP COTL1 CLU RORA IFITM2 CMC1 GZMB HLA-DMA CD84 MPZL3 FGL2 GPR171 TNFRSF1B CXCR4 PFDN5 CD300A PAFAH2 DUSP2 TCF7 TUBB4B C1orf21 PCNX1 TNIK PLEK PIK3AP1 MYL12A IFITM1 KLRG1 RAPGEF6 PYHIN1 BHLHE40 ZBTB10 ASAP1 CST7 CCR5 STING1 SLC2A3 IKZF2 ELL2 APOBEC3C PTPN18 CXCR3 RASGEF1B RBM38 TRA2A SPRY1 USP11 ZYX ZBTB18 C11orf21 RPL19 CAPZB GABARAPL1 SORL1 KDM7A EMP3 SRSF5 DEDD2 REEP4 TMEM243 GSPT1 CD52 SYT11 TAF3 TENT5C EIF4EBP2 CD47 CD3G DUSP8 KIR3DL2 SF1 RPLP1 FAM117B DGKA JUN NECAP2 FXYD5 CEP78 ARHGEF12 FGFBP2 VCL RLF DBI SRGN GIMAP4 SMC4 PERP TTC38 IKZF3 NFKBIZ ARHGEF3 KLF9 DUSP5 GIMAP1 CTSS CALM1 GTF2B RRM2B MLXIP SIT1 FOXO1 S100A11 PDE4B HEXIM1 ZBTB40 CEBPB CDC25B GPR183 PMAIP1 CLDND1 INSIG1 OAT PPP1R15A COL1A1 RPS23 SLFN11 TAGLN2 TYROBP SLC38A2 STK38 IL24 LTB IDI1 RSL1D1 VEZF1 RAB37 NOP56 S100A6 RPS3A CCND2 CITED2 ESYT2 NRIP1 RGS1 CTDSP2 FOXP1 PFKFB3 ALOX5AP RHOH SPON2 ATF7IP2 GPI DENND2D RPL38 PPP1R18 MAML2 DUSP6 PPP1R16B RPS15A PTPN22 ARL4C IL7R RPL32 NFATC2 ITGAL SKI S100A4 DRAP1 ARF4 HSPA5 XCL1 RANBP2 LAG3 MAN1A1 APOBEC3G TUBA4A MAPK1 RPL18 MT2A ZBTB1 STAT1 NAF1 POFUT4 RASA3 CDKN1A HLA-DQA1 GPR65 RPL30 ICOS ZFP36L1 NR1D2 RPS8 ZBTB38 PABPC4 GNLY KDM2A CTSC GADD45B RPL13 KDM6B CSNK1G2 TBC1D4 ODF2L RPL10A METRNL PTMS NSA2 CYFIP2 TTC39C ID2 PRKCB TNFSF9 NR4A2 PLIN2 HNRNPLL PNPLA2 RPL39 PTGER2 OASL CYTIP CHST12 SLC7A5 CASP3 IRF2BP2 MKNK1 HSPA1B ITGA4 ITM2A H2AX PLEC ERRFI1 BTN3A2 TXLNG PPP4R3A MAFF ARL14EP MYADM SKIL RPL36 HAPSTR1 SESN1 PLEKHA1 PIM1 SH3YL1 SH3KBP1 PCMTD2 RPS17 CREM RGS2 SPOCK2 GTPBP1 PIK3R1 PTP4A1 SEPTIN11 TGFB1 TNF XBP1 CHD4 SERPINB9 SGK1 ACTR3 GLIPR1 NEU1 NFKB2 CTLA4 IFNG JMJD6 UBC BICDL1 THEM4 RPL9 COL3A1 C12orf75 MYBL1 CFAP97 COX4I1
